Gene lists read by software from the paper's tables and supplementary files (Rummagene). Names were converted to human gene symbols, whatever the organism studied; row order is not kept.

Genes (23): CCR5, CD200R1, CXCL1, CXCL3, EBF1, EGR1, EVA1C, FMO1, ICAM4, ITPR3, JAKMIP1, LIMCH1, NIBAN3, PKD1, PRR5L, SLC14A1, ST6GAL1, SWT1, TIGIT, TULP2, YBEY, ZFP57, ZNF568
Column: medscimonit-26-e925888.nxml--Gene_symbol
Caption: to healthy controls (Figure 2A). The top 25 differentially expressed mRNAs are listed in **Table 4**  The top 25 differentially expressed mRNAs in the PD and control groupsFMO1EGR1PKD1CCR5TULP2ICAM4CXCL3EBF1YBEYST6GAL1ZNF568LIMCH1LOC284600JAKMIP1PRR5LCXCL1SWT1EVA1CSLC14A1CD200R1TIGITFAM129CITPR3ZFP57

Paper: PMC7552881
